Paper: PMC11839869
Gene lists read by software from the paper's tables and supplementary files (Rummagene). Names were converted to human gene symbols, whatever the organism studied; row order is not kept.

Column: 10620_2024_Article_8780.nxml-Table_2-Genes
Genes (8): SOX1, YTHDF2, COL10A1, IRX5, AZGP1, MINAR1, WTAP, AMH
